Paper: PMC13717184
Source: Rummagene, which extracts columns of genes from supplementary tables. Genes are given as human symbols even where the study used another organism, and not in the table's order.

Column: v1.xml-Table_1-SH2_proteins
Genes (7): CRK CRKL RASA1 SH2D1B SHB SHC1 SOCS7
